Paper: PMC7941239
Source: Rummagene, which extracts columns of genes from supplementary tables. Genes are given as human symbols even where the study used another organism, and not in the table's order.

Column: CNS-27-470-s011.docx-0-Table_S2_List_of_212_epigenetic_enzyme_genes
Caption: next obtained a 212 epigenetic gene list according to a previous study 9 (Table **S2**)  Table S2  Click here for additional data file
Genes (39): AICDA, ALKBH1, ALKBH3, APOBEC1, DNMT1, DNMT3A, DNMT3B, DNMT3L, FTO, HDAC1, HDAC10, HDAC11, HDAC2, HDAC3, HDAC4, HDAC5, HDAC6, HDAC7, HDAC8, HDAC9, IDH1, IDH2, KAT2A, KAT2B, MBD1, MBD2, MBD3, MBD4, MECP2, MGMT, PCNA, TDG, TET1, TET2, TET3, UHRF1, ZBTB33, ZBTB38, ZBTB4

Column: CNS-27-470-s011.docx-0-Table_S2_List_of_212_epigenetic_enzyme_genes_1
Caption: next obtained a 212 epigenetic gene list according to a previous study 9 (Table **S2**)  Table S2  Click here for additional data file
Genes (37): ASH1L, CLOCK, CREBBP, EHMT1, EHMT2, EP300, EZH1, EZH2, GTF3C1, KAT5, KAT6A, KAT6B, KAT7, KAT8, KMT2A, KMT2C, KMT2E, NCOA1, NCOA2, NCOA3, NCOA4, NCOA5, NCOA6, NCOA7, NSD1, PRDM1, PRDM10, PRDM11, PRDM12, PRDM13, PRDM2, PRDM4, PRDM5, PRDM6, PRDM7, PRDM8, PRDM9

Column: CNS-27-470-s011.docx-0-Table_S2_List_of_212_epigenetic_enzyme_genes_2
Caption: next obtained a 212 epigenetic gene list according to a previous study 9 (Table **S2**)  Table S2  Click here for additional data file
Genes (39): KDM1A, KDM1B, KDM2A, KDM2B, KMT5A, KMT5B, KMT5C, PRDM14, PRDM15, PRDM16, PRMT1, PRMT2, PRMT3, PRMT5, PRMT6, PRMT7, PRMT8, PRMT9, SET, SETBP1, SETD1A, SETD1B, SETD2, SETD3, SETD4, SETD5, SETD6, SETD7, SETD9, SETDB1, SETDB2, SETMAR, SMYD1, SMYD2, SMYD3, SMYD4, SMYD5, SUV39H1, SUV39H2

Column: CNS-27-470-s011.docx-0-Table_S2_List_of_212_epigenetic_enzyme_genes_3
Caption: next obtained a 212 epigenetic gene list according to a previous study 9 (Table **S2**)  Table S2  Click here for additional data file
Genes (39): CHD1, CHD2, CHD3, CHD4, CHD5, CHD6, CHD7, CHD8, CHD9, DUSP1, EYA1, EYA2, EYA3, EYA4, JMJD1C, JMJD6, KDM3A, KDM3B, KDM4A, KDM4B, KDM4C, KDM4D, KDM5A, KDM5B, KDM5C, KDM5D, KDM6A, KDM6B, PPP4R3A, PPP4R3B, PPP4R3C, SIRT1, SIRT2, SIRT3, SIRT4, SIRT5, SIRT6, SIRT7, ZMYM1

Column: CNS-27-470-s011.docx-0-Table_S2_List_of_212_epigenetic_enzyme_genes_4
Caption: next obtained a 212 epigenetic gene list according to a previous study 9 (Table **S2**)  Table S2  Click here for additional data file
Genes (39): ADNP, ATXN7, BPTF, BRD4, BRD8, BRPF1, CARM1, CBX5, CBX7, DHX30, DOT1L, EP400, GABRG1, GATAD2A, GATAD2B, GLYATL1, HCFC1, HCFC2, MECOM, MGA, MORF4L1, NSD2, PHF2, PHF6, PHF8, POGZ, RAG2, SMC1A, SMCHD1, TAF1, TAF3, TP53BP1, TRRAP, UTY, ZMYM2, ZMYM3, ZMYM4, ZMYM5, ZMYM6

Column: CNS-27-470-s011.docx-0-Table_S2_List_of_212_epigenetic_enzyme_genes_5
Caption: next obtained a 212 epigenetic gene list according to a previous study 9 (Table **S2**)  Table S2  Click here for additional data file
Genes (17): ATRX, BTAF1, CTCF, EED, ERCC6, HELLS, INO80, NIPBL, RAD54L, SMARCA1, SMARCA4, SMARCA5, SMARCB1, SRCAP, SUZ12, TTF2, ZMYND8
